Paper: PMC12485385
Source: Rummagene, which extracts columns of genes from supplementary tables. Genes are given as human symbols even where the study used another organism, and not in the table's order.

Column: ccr-25-0512_supplementary_table_s1_suppts1.xlsx-Table_S1-Table_S1_CODEX_Panel
Genes (19): CD8A CA9 CXCL13 CD69 PTPRC NCAM1 CD163 PAX8 FAP CD4 CD68 CXCR3 CXCL10 FOXP3 SNAI2 LAMP3 CEACAM8 ISG15 PECAM1

Column: ccr-25-0512_supplementary_table_s5_suppts5.xlsx-Table_S5-Table_S5_Progressively_Upregulated_or_Downregulated_Genes_in_the_Tumor_Compartment_of_MRD_Cases
Genes (1837): TMEM43 CA8 RGS20 TPI1 DTL CFAP206 LAMA4 TDRD5 HNRNPCL3 RPUSD4 NACA OR4A47 ZNF75D NUP155 AMY2B CTTNBP2 IL20RA TCFL5 SPRY3 CD99L2 ACTN4 RALA ARL10 ZNF530 MAN2A2 CCS ZNF154 C17orf107 OR4C11 RAPGEFL1 ZNF793 PTPRU VPS72 YRDC SELENOH PTGES3 DHFR2 PEG3 STOML2 SOCS4 TRIM56 STRADB ZNF160 SC5D TRAPPC2B PAQR3 ATP8A1 ZNF141 ONECUT2 CPEB3 MCU GATB ZNF750 NKAPL ZFHX4 CDK8 CASP8AP2 FAM171B ABCG1 PCP2 TBC1D19 CFAP53 CEP97 TMEM52 CACYBP VCF2 MAP3K13 PNO1 WDR45B PCNX1 SFSWAP TRAPPC8 SYDE2 RDX C12orf57 IRGQ RPL27A PPM1H SSTR2 PCDH1 SLC35B2 SH3RF3 TMBIM4 DERL1 CLGN ZSCAN30 CHML P4HA1 RDH13 RPS13 RIPK2 KIAA0930 KHDC1 DEPTOR FLOT1 MDFI SELENOW TUSC3 C22orf39 BCAS3 RAB5A SNRPE HPGDS ZNF454 POP1 KIF21A FXYD5 INVS RNF216 DOK5 MUC21 SFXN4 DORIP1 ZBTB38 WDR59 SARDH KRTDAP FOXRED1 CNOT6L CCT2 RPL6 POLQ MTO1 NOL11 MED10 LDHA RIGI TRIM37 ZRANB3 VMAC ABI3 YTHDF3 HS6ST1 RNF185 ZNF302 TNFRSF12A MGAT2 C5orf24 LHX4 NLRP2 ZNF541 PNISR CERS2 ADAR PSMD13 PABIR1 DSG2 CLEC18C SVIP IL6R RRAGA METTL17 ARFIP1 FLRT1 PCK1 SYT5 LLPH PRELID3B UFC1 RCBTB1 SHCBP1 INSC TSPAN12 RYK GLOD4 LRRCC1 CCDC110 RAB18 MATR3 CEBPG NKAIN4 RGS9BP TMEM65 MCAT SAAL1 FBXO22 SOX18 ZNF519 KRT28 SPRYD7 IRF5 CCL3L3 CKB MBD1 OR9A2 API5 ATRX FBXO34 NANP TAF10 TOGARAM1 TTC5 ZNF707 SNAP47 OR8A1 LITAF SLC17A9 YBX3 IFT70A SYCP2 UBAP2L AP3B2 TMEM50A SIRAL2 N4BP3 YBX1 MYBBP1A CNDP1 PLA2G7 ZNF337 TRIB2 RPL14 NHERF2 ANKRD49 DNAJA3 DCDC2 XPOT RAD51C COPS3 NSMCE2 THUMPD1 PNCK DUSP10 DIAPH1 USF3 NPFF NUDCD1 TMCO4 SNAPC2 TMEM170B DNAJC24 DNAL1 PRRC1 DMBX1 SLC49A3 TMEM260 DEPP1 SERPING1 TMEM245 RBM34 WRN TTC33 OLFML3 PHF12 NSRP1 COQ2 CDK12 IFI44 PTCH1 MPHOSPH8 CYS1 PRRG3 SAP130 RAB15 RRM2B FGFRL1 CHSY1 ZNF548 PHETA2 ASAH1 PSMG2 LYRM1 ARL6IP1 HLA-DQB2 RDH10 RREB1 SLAIN2 YARS1 CELF4 ZNF586 NCOA2 UBOX5 HIPK2 CDCA7 ZNF558 DEPDC5 PLD2 SYP GUK1 TCF12 SYNE2 GPC4 RCC1L PANK1 PCDH18 ENO3 ARID4B CHMP2B OSGEP MTERF3 VPS13D H3-4 ZNF667 TRIM45 RNF113A ZNF606 PDCL3 DLGAP5 SNX29 MTFMT CD59 ATP5MC1 SPECC1 MAPK6 EIF1B ZNF766 NIPBL SURF4 LILRA5 DDX54 IFIT1 LRMDA GLCE OXA1L INPP5K IFI6 CCT4 H4C15 RPL19 CSPP1 ACOX1 ERP29 CASP10 RECQL JPH4 PSG2 HDGF PRDX2 MAPKBP1 QSOX1 WDR33 KIF16B MALRD1 R3HDM2 DTNBP1 WDR5B ZIC1 ENGASE WDR35 RNF144A ZNF696 SLC22A31 PEX12 SNX25 AMIGO2 SGSM2 AK6 NRAS ARL4A ZFP3 ITCH PLCXD1 TSHR OR5M8 EMP1 KIFAP3 C2CD5 MAMDC2 PLAG1 TCEANC2 WASHC5 TRIM52 NFYA ZNF181 ABHD18 FAM86B1 RPL27 CAPRIN1 SLC25A26 STK17B TAGLN2 ANKRD46 ARL5A TMX2 TPP1 DAAM1 CKS1B KMT5A OR2W3 GGT6 CASP2 MTRF1 HOXC6 RABAC1 DUS2 UBR7 JAGN1 MIS12 CCDC126 MAPK9 CCDC61 C1QL4 GCSH HELZ2 SLC35D3 MYT1 CARMIL1 MORF4L1 FAU IL13RA2 OR2M2 ZNF571 NBPF15 ATXN1 RASGEF1B DPYSL2 ATG9A GPM6A XRN1 SLC36A4 GPI AGTR1 SLC35H1 RXFP1 RBM26 MPND KRTCAP2 NRG4 TLCD3B BLOC1S1 TUBB MT1E DNASE2 KCNH3 SYF2 GARRE1 EOMES GRINA GFOD1 CCDC134 TANC1 TTC21B ZNF26 LRG1 PSMA1 LBH LRP1 SIRT1 TKT MRS2 PDLIM1 PSMD4 ZNF778 SNRNP25 DNAJA1 CHRDL1 KHDRBS1 RBM17 ZNF7 NDP GALNT2 MLST8 CYB5D1 FAM180B SLC25A3 TNFRSF9 TUBA3D PEX11A LIN52 SLC6A19 STAT6 TLCD5 NXN TCF15 SEPTIN8 SLC2A11 CLEC17A MFSD6L HSF2BP OBSCN RPS23 AP3S2 PRR15L LMNA AFG1L ASB3 INAFM1 ZSCAN2 PPP1R3B CBLL1 NIBAN2 PJVK ZNF304 TXNDC5 MLXIPL ZNF528 ZNF182 RNPS1 ALYREF H2AJ RAB2B ITPRID2 LYPD6 TRIM61 TEDC1 ETV5 ZHX1 KRT25 MISO1 EFCAB11 FBXL6 DCLK2 CRYBG2 C6orf120 PSMD8 CCDC149 ZDHHC2 MMS22L VIPAS39 CAMKK2 GIT2 STBD1 SATB2 SLC44A5 LTF GABARAPL2 H1-6 PIK3CB NAGA ARFGEF1 FAM20A RPS9 TNNC1 DMAC2L PNLIPRP3 HSP90AB1 SAMD4B NOMO3 COQ6 CLDND1 SGO2 UBE2Z VCPKMT CDK2AP1 GNS RAD51B PLEKHN1 TEC ZKSCAN3 ZNF57 C12orf75 SUB1 TNFRSF10C PFDN2 RPUSD1 TSNAX TP73 PTPRK BARX2 POLI RPL29 FMN1 USP28 MARCHF1 FSTL5 KLHL35 DCPS OPLAH ENDOD1 TUFT1 FAM53C RGS2 CALR GNB2 COA8 FAM156A MINPP1 GDF6 COPA ZC2HC1C SRP14 HPS3 ROBO1 BAG3 DOCK11 TEKT2 WAC RAP1B SLC23A2 GPR52 APOBEC3A_B DNAJC9 KHK TGOLN2 H3C13 LENG1 INTS12 SIAE SIRT6 SUPT7L GALNT17 WBP11 CNOT7 GJC3 ZNF680 OR4K15 RHOT2 HSD17B7 LIPA MUSK SND1 COL5A3 ATP5MG REEP5 HYI TFB2M CD200R1L PARD3B ARL2BP ZNF404 PDXK GUF1 WDR36 DNAH14 UBE2I OTX1 NUDT5 PGAM2 MED11 PATL1 LYRM9 ANO7 HMX1 RBM45 TPM3 PBRM1 INTS6 SRRD EDARADD ATP1B1 TBX2 IMPA1 LATS2 POTEE OR2A25 PRR5 CRTAC1 OTUD6B ZNF578 ZDHHC4 PVR PIP4P1 SRP9 MRPL12 RNF139 ZDHHC18 RBM10 PI4KA DNAJB14 ZNF266 PIAS4 SPANXA1 SERPINH1 L1CAM CEP85L WNT9B ANPEP VAT1 MCMBP EDA KCTD1 IFI27 H2BC18 ZNF771 ZNF85 PRXL2C BRF1 RNF13 PSMA2 SACK1F TAL2 GALNT7 TXNRD3 FECH KALRN COMMD2 FOLR3 SDHAF3 FAM47B MEPCE CXCL17 CEP128 CCL25 TMEM182 ZNF91 XRCC3 TRIB1 TOP1 BANK1 OCA2 GARS1 TTC19 MAP2K5 SOS2 FOSL1 NRG3 CPNE1 RPSA MTF2 TRIT1 STT3B AFMID PAN2 MVB12B DESI1 NSMAF PRPF39 MTLN PLBD2 AP3S1 DSEL SPN UBE2N NUDT7 TMEM184A WFDC2 POLR3D IGSF10 FKBP14 POLE CEP43 SCYL2 WDR7 POTEG MTM1 VAMP7 ACAT1 SEC13 RPS15A GEMIN8 RFX3 GZF1 PTRHD1 H2AC17 SFR1 CAVIN3 JAKMIP1 WWOX TMEM64 RASA2 ARID4A SLC25A17 LAMTOR4 ZNF599 OVOL1 ALG1L2 IFNA16 ERCC6L2 SESN2 LRIG3 PNPLA4 PTMA CHPF GRIP1 ATL1 ANKRD36 SCGB1C2 CNNM3 FAM91A1 RPLP2 ZNF174 SERINC3 MAP2K3 GINS3 DVL3 KCNV1 IGFBP5 CATSPERB RAB3GAP1 ADAMTSL4 ZHX3 LEKR1 TMSB10 METAP2 MFAP3 ZYX RPS4X ANK3 PNN ZBED5 ESF1 ANXA5 MYEF2 SNRPF ARF4 LPIN3 COPS6 ST3GAL2 BASP1 PIK3C3 EDAR PMS1 AFAP1L2 AGTPBP1 ZIC3 IKBKB RNF10 OAS1 CTDSPL2 LCN12 CEP63 H1-7 TMEM258 OR10G3 ETFDH BTBD2 GFPT1 BLID STK11 DBF4B SIGMAR1 FIGNL2 INHBA CHTOP ZCWPW2 HNRNPF VSIG8 FGR TAF2 C1R PTPRG CLDN12 NOCT TRPM3 WDFY4 DNAJB6 NOL8 ZNF358 RHEB LRRC56 COL14A1 DYNLRB1 PTPN11 ZNF574 ATM IFI16 CD1C ADAMTS15 SPPL3 DYNLL1 AFAP1L1 ABCB1 VPS13B KHSRP SHANK2 S100A11 FUT1 MSL3 CAPZB PANK3 P2RY2 OR1J1 OR2A4 HLTF ADAM33 NGFR HAGHL TRPM4 CTDSP1 WBP4 TET3 BTF3 ZNF543 JPH1 ZXDC SNX30 H3C11 AHCTF1 TRPM5 SCO2 PEX26 PDCD11 TIGD3 LIFR PHACTR1 DLL3 GSTP1 FABP6 KPNA3 ZNF211 UBE2W MSMO1 ZNHIT1 MAP3K7CL ISCU TOMM7 PRKRIP1 LSR GCNA ARMCX4 PHLDB3 DPY30 CCDC144A PDIA4 MMP11 IFT122 ERF ZFTRAF1 STX16 RGS17 ABCB7 SAV1 GGTLC1 OR2T8 RPL15 KRTAP10-10 IL4R DDX4 RPS27 BUD31 ARRB2 NDUFB11 TMEM144 SGCG SMG6 H2BC12L NUDT8 MRPL18 WEE2 MTBP MNMIP1 TEX13B RNF207 ADIPOR1 L2HGDH ZNF561 SNRPD1 FIP1L1 ZC3H7B FYN LGALS1 C21orf91 TECPR1 BLOC1S5 CALU NVL KCTD15 ELMOD3 BACE2 UBN1 MRPL51 MATN2 PGPEP1 GDI1 OR56A4 MGAT4B LGR6 KTN1 TM9SF4 UBE2S ENPP2 THAP7 PPP1CC ZIK1 PDE7A ZNF236 NME2 CCL23 SULT1C2 SLC16A11 TYSND1 CDC50A GATAD1 NFIL3 PPIAL4F RPAIN ZNF45 ZNF28 BRI3 OR6Q1 PKM NONO MON2 KCNK9 PHEX HSPA1A ESD ARHGDIA CASP12 CRNKL1 RAB11FIP1 THNSL2 DCAF12L2 DLST H6PD CCDC14 CFC1 MYDGF MOB3B OR4F6 MALT1 HEATR5A C19orf18 RHOC CYTIP TMED2 E2F6 CHD2 AUH OR4D10 CCDC59 AP5M1 RPS26 IPO7 CUL1 SLC27A4 FAM53A XYLB KREMEN2 RAB20 ALDH3B2 ZNF493 STAT3 ZBTB46 WNT9A AOC2 LNPEP CAPSL IL36R MDH1 MED18 RPS14 URB2 IFIT3 HM13 MRPL27 SAFB2 PTGER2 DAP PAXBP1 SMC3 F12 CST9 OTUD3 HES2 MT1HL1 GPR141 BCO2 OPHN1 MAG DUSP6 GPR139 TMEM44 TMEM244 METTL16 SALL3 WNT2B COG3 RUNX3 HDLBP MVP H4C8 BCL6B PCM1 LMF1 KBTBD6 ASNSD1 ZNF780A TRIM66 CYRIB SDCCAG8 COX7A2L HIC2 PEBP1 OSBPL2 PRDX1 PDE1A PEF1 A2M TYW1 CTSB WDR82 IFITM3 NOLC1 PDIA3 STK3 ATP5F1C H2AC19 MRPS9 RTN3 PTRH1 PAPLN ZNF347 ITGA6 ZNF280B KANK3 WNT10B KEL NPHP4 SEC22A THEM5 U2AF1 ABCD4 USP12 ZNF835 SMARCA5 ZNF550 TM9SF2 UBA52 NDUFB10 NPEPL1 ZNF383 PTPRJ CCT3 SDHB DVL1 ZIM3 ZNF529 STARD13 EXOSC6 PDIK1L CPOX DZIP3 ZCCHC9 NPAT PASK PTMS NFE2 GSPT1 RAB33A PPARA ZNF610 PLEKHF1 SLC1A3 IFT54 FBXO31 RELCH ALKBH2 EPHX3 SCRN3 COMMD6 CRIPTO SPON1 RGS7BP PTP4A3 OR4C3 SIGIRR PPIG NDST1 GOLPH3 NAT8 PRR14L BCL2L13 BORCS6 EDC4 CZIB SHMT2 MARCHF2 GLTP SIRAL1 ARL8A C17orf113 PRMT6 MT1M PTPN4 GNG5 FXYD4 SYNJ2BP CFAP47 DLX3 ATG4C CLIC3 CYB5R4 ZNF157 TRMT5 IL38 EFNB2 TRIM41 LYSMD3 LEPR CUEDC1 PCMTD2 POLE2 SEC14L1 NSUN3 TRHDE PGRMC1 ZDHHC19 CEP70 OAS3 NMT2 CRYBB2 CSNK1G1 PPARGC1B ERICH5 RBBP8NL COX7C RCN1 FBXL12 FSAF1 SPIRE2 PSIP1 LIPT1 ST6GALNAC1 SUSD1 C8orf76 RAB19 UBE2G1 OR7G3 MMP16 SLC35D1 ZBTB25 ZNF805 TMED6 SH3BGRL3 LIN9 MBD5 CCDC88B TUBA1C CDYL2 IL17RE ZNF416 DPEP3 KPNA1 LDHB ZNF850 SLC39A3 RNF121 UBL3 DBX2 DPY19L4 RHBDD2 AK1 IFITM1 SLC5A3 H2AC20 MLYCD PIKFYVE C1RL PRPF40B LIX1 SLC35G4 CCDC102B PLP2 ACAA2 C2orf76 NEBL MLX C7 MINDY4B RALGAPA1 RNF19A CTU1 ZNF527 TFG RTKN HP KCNAB3 ARPC3 THAP9 SGSM3 MFSD12 OXR1 KLHL27 H4C12 NFIB KCNMB4 ZNF600 ACTRT2 UIMC1 HEATR1 OR1J4 CELSR2 C1orf74 BOC MAGEH1 NDUFA11 BEX3 GADD45G DNAAF1 ZNF512B AP2A2 HYAL2 AWAT2 ELAC1 ISG15 STC1 ZNF420 TNFSF8 RNF214 SLC25A32 ALKBH3 MEGF8 NR6A1 CNPY3 SQLE SPATA2L ARL2 CRYBB3 ZNF134 YIPF3 CHCHD6 FBLN1 TAF4 CD55 TADA3 CENPP DDX1 MMADHC SMIM12 ZMIZ1 TBCE ZHX2 PLA2G6 IL24 ALKBH6 PNPLA5 GSTO1 ERCC8 GCN1 SHLD2 SMAD7 EDF1 ZNF552 ADAM32 CTU2 SEC23A MYLK4 ADPRH NUDT14 SERF2 ATIC INTS8 COPZ1 SPINT1 C1orf35 CACUL1 SH3KBP1 TRIP10 NRGN SEMA3G CAMKMT C1S LTAP1 BIVM KCP C11orf65 DDX10 RIOK2 LSM14A HMGCLL1 MOK BCAS2 SEC61A1 ETAA1 TMEM177 PPP2R3C RAB21 CDK3 ZNF487 IL1R1 GHSR MEGF9 CCDC81 SVOP EPG5 OSTC PGBD2 PIANP OR8B2 KCTD18 POLRMT ALKBH5 YES1 ZNF426 NDUFAF6 ZFAND4 MYL12A ACSF3 ALDOC WDHD1 CARNMT1 H3C15 PPP1R37 PIK3IP1 ADHFE1 ZNF701 LTA4H CEACAM19 PRKCSH COL4A3 RPLP0 RAB4B TLR5 ACACA NFAM1 CLDN3 CCT5 RXYLT1 MYO9A GALNT12 HAUS6 INPP4A EML2 EXPH5 ZNF177 TNFAIP3 DENR IDE C1orf21 LEPROTL1 NAA30 CRY2 LY6K KIF13A DYNLT1 POLR3GL EFR3A NEK11 SEMA6D TRIOBP DPP8 UBA5 SSR2 MKRN3 LRR1 ZNF562 CDPF1 AIFM3 STRBP TRPV1 SLC38A6 IL6ST KRT18 SLC10A7 LIF SMARCA4 MOB1B TRIAP1 ATP5MGL RPS10 AMN MAP3K9 CD63 THUMPD3 TMEM106C TRAM1L1 CWC22 TIMP1 CDKL5 TPCN2 IFRD1 SSU72 PIGBOS1 PCGF5 SULT1C4 SLC2A4 CEP85 BLMH THAP6 LIPG ANTKMT BMPR1B SLC2A5 TNIP1 SGK3 ARCN1 LARP4B RAB1A AGPAT1 CXCR2 ZNF283 MYL5 CCNL1 ARFIP2 EIF4H ENSA COA5 EIF2S2 NIN ZNF551 SDF4 P4HB JAG2 ACOT6 KCNJ12 CENATAC RBPJ ALG9 RER1 SMIM17 GK5 HASPIN GNG7 ATN1 GRIN2A RRAS DMRTC2 MRFAP1L1 YWHAB FCGRT MN1 LRRC42 RGS18 DIPK1A ZNF451 ABCA1 HCAR1 PARD6B PIF1 PUS3 SOD2 THAP8 ABHD15 INTS14 SCML2 PATE2 BTBD9 WTAP TSLIG3C FKBP9 GDI2 NAA35 FRS2 PPAT ANXA1 YEATS4 CLSTN1 RUFY3 RRN3 FGFR3 MTRES1 KLHDC9 JRK PCBP2 SPACDR PAGE2B PSMB1 C11orf96 PSAT1 VGLL4 CTSA R3HDM4 ENDOG SKP1 OR2M5 KMT5C DNAAF10 TBCB PIK3C2B ZFP57 DGKG ZNF814 ENO1 MRPL50 PDZK1 PCNX4 MAST3 PTBP1 SLC1A5 ZNF492 ACOT1 YPEL2 RPL32 UBR4 ZNF566 NCOA4 ARSD TRIM51 EXOC5 PPOX NUBPL SMIM8 CTLA4 IL17RD CATSPERT ZNF567 MAGEA3 TMEM259 OGFOD3 CTPS2 TAOK2 EIF3F ZNF17 LAMC2 PSEN1 NCAPD3 RPL39 PARVA CBLN4 PSMG3 UPK3A PSMD1 PTPN14 BRWD1 CXCL3 ALDH7A1 SYNRG EIF4G2 RBM12B WDR89 MAP10 CBX7 NAPSA BCAS4 GPR155 CBX8 FNBP1 ZNF229 MYRF EPC1 ANKRD6 DNAJC22 QRSL1 TXNDC9 APOA1 SMOX HENMT1 UEVLD INSL5 TMEM117 OR2H2 CBX4 DHRS1 SS18 SDK2 OSBPL11 CHEK1 TSPYL5 DNAH8 AVPR1B C11orf58 TRIM25 ZDHHC16 SLCO1B3 FAM120C RASD2 BICD2 LRRC39 NKX2-6 CYP2A6 VEPH1 DMKN MOCS3 SSR4 ENPP1 GCLC NDUFAF5 TMEM41B RANGRF ANKRD54 FAM219B POLG2 TAL1 PIGA AASDH FLVCR1 NLRX1 SGPP1 MLXIP C20orf141 MME RAN MTHFD2 PLOD3 ABHD17B COXFA4L3 SEPTIN2 SLC22A23 IGSF22 HELQ PDE4C ANKRD36B TMEM190 POU5F1 LHX1 PLEKHH1 ZFAT TLE5 SLC4A4 FCHSD2 EMX1 NEGR1 UGP2 MBP DSCAML1 LCOR OR1L6 PIP4K2C GOLT1B FLYWCH2 PAFAH2 RIOX1 CALB1 GNA15 RCHY1 ACKR2 YJU2 ZNF14 RNF6 PHLPP1 LRRC59 WFDC10B RIPK1 SLC6A13 RASL11A TXNL4B ZNF813 PRDM10 IRGC PJA2 TNKS CARD9 ZNF684 SERPINB8 YDJC KCNJ9 ZNF346 MRPL17 CEP44 MYCL CD151 CMA1 KCNN4 UBE2E3 KRTAP1-4 RPL38 DDI2 INSR NHLH2 GALNT5 SARNP MINDY4 SYNJ1 XPO4 SLC46A2 MRPL9 ERLN OR4K14 ZBTB41 NFIX NUP88 NAMPT TCP1 NR3C1 DZANK1 GSTA1 SENP7 ZBTB11 NT5DC4 BLOC1S3 CFAP70 PDE6B IQSEC3 RNF17 AP4S1 SAMD12 ACTR10 TAPBP CDC123 NCK2 SIGLEC16 SF3B4 UAP1L1 CBY1 ATR LIPE MALL YIPF4 NUDC FBXW11 TTYH1 MAPRE1 UBR5 ZNF202 CCDC97 PLEKHD1 SLC25A25 IQCB1 CFD DUX5 RPRD1B MFN1 AQP3 LZTS2 FAM110B TIMELESS H3C7 RBL1 CHI3L1 RRP7A UTP18 OAZ1 EIF2AK2 HTRA1 PRND PNMA3 CCDC13 PHTF2 PLEKHG3 ACAD9 ACTN1 CEP164 OSGEPL1 MED30 CCZ1 HOXC4 ZNF774 DUSP11 BCCIP FSBP CEBPB CCNE2 CD22 INTS6L ARHGAP10 ETV6 ATF4 SPRYD4 ZNF549 MTA3 SUPV3L1 PLPP4 PEA15 ILF2 ERCC2 BTBD6 TH ZNF662 RASGEF1C HSCB ZNF470 KCNK1 PHKG2 NBAS MED12L VAPA MT2A CENPT RGS9 FXR2 MAGEA4 BARHL2 EPB41L5 TRAPPC6B PCBP1 RAB13
